Source: Rummagene, which extracts columns of genes from supplementary tables. Genes are given as human symbols even where the study used another organism, and not in the table's order.

Genes (34): C6, F7, C7, DIO3, C9, F8, BAG6, GPANK1, C5, ENPP3, CENPX, F10, F9, C4A, ATP5PF, F11, C6orf47, F2, NDUFA2, MSH5, C12orf57, CD80, F3, ARHGEF15, WHR1, C2, MAB21L3, DIO2, PLEKHM1, F5, ACKR2, C3, CLIC1, UBA7
Column: EMS154205-supplement-Supplementary_Dataset_5.xlsx-D_J53_growth_curves-Unnamed_4
Caption: accession code PRJNA838107 (https://www.ncbi.nlm.nih.gov/bioproject/838107). The raw data obtained in this study are available on **Supplementary Data 5**

Paper: PMC7613874
